Paper: PMC12204778
Source: Rummagene, which extracts columns of genes from supplementary tables. Genes are given as human symbols even where the study used another organism, and not in the table's order.

Column: bi-15-30568-s009.xlsx-Sheet1-Unnamed_3
Genes (179): ABCB1, ABCG2, ACHE, ADORA1, ADORA2A, ADORA3, ADRB1, ADRB2, ADRB3, AHR, AKR1B1, AKR1B10, AKR1C3, ALB, ALOX12, ALOX15, ALOX5, APEX1, AR, ARHGAP35, AURKB, AXL, BACE1, BCHE, BRD4, CA12, CA2, CA4, CA7, CA9, CACNA1G, CACNA1H, CDK1, CDK5R1, CDK6, CES1, CES2, CHRM2, CHRNA4, CISD1, CNR1, CNR2, CSNK2A1, CSNK2A3, CYP17A1, CYP19A1, CYP1A1, CYP1A2, CYP1B1, DHFR, DHODH, DPP4, DPP8, DRD2, DRD3, EGFR, ELAVL3, ENPP2, EPHX2, ESR1, ESR2, F10, F12, F2, F3, FABP1, FABP2, FABP3, FABP4, FABP5, FFAR1, FFAR4, FLT3, FXR1, GLO1, GPBAR1, GPR119, GPR17, GPR174, GPR34, GPR84, GRIN2A, GRIN2B, GSTK1, GSTP1, HGF, HMGCR, HRH1, HRH3, HRH4, HSD11B1, HSD11B2, HSD17B2, HTR1A, HTR1B, HTR1D, HTR2A, HTR2B, HTR6, HTR7, IGF1R, IP6K2, KCNH2, KDM1A, LPAR1, LPAR3, LPAR4, LPAR5, LPAR6, LTB4R, LTB4R2, MAG, MAOA, MAOB, MBNL1, METAP2, MMP1, MMP13, MMP2, MMP3, MMP7, MMP9, MTNR1A, MTNR1B, NOX4, NQO2, NR1H3, NR1I2, NR3C2, OPRK1, OXER1, P2RY1, P2RY10, P2RY14, P2RY2, P2RY4, P2RY6, PIK3CG, PIM1, PKM, POLA1, PPARA, PPARD, PPARG, PPP5C, PRKCA, PSIP1, PTAFR, PTGES, PTGS2, PTPN1, PTPN7, RXRA, SELP, SHBG, SIGLEC7, SLC22A1, SLC5A1, SLC5A2, SLC5A4, SLC6A5, SLCO1B1, SLCO1B3, SNCA, SPR, TERT, TNF, TOP1, TOP2A, TRPC5, TRPM8, TRPV1, TSTD2, TYMS, TYR, VEGFA, XBP1, XDH, YES1
